Gene lists read by software from the paper's tables and supplementary files (Rummagene). Names were converted to human gene symbols, whatever the organism studied; row order is not kept.

Genes (9): CDH1, COL1A2, ITGB1, ITGB3, LAMC1, LPAR3, LPAR4, LPAR6, WASF3
Column: biomedicines-11-01764.pdf-1-Unnamed_0

Paper: PMC10296603
